Paper: PMC11141248
Gene lists read by software from the paper's tables and supplementary files (Rummagene). Names were converted to human gene symbols, whatever the organism studied; row order is not kept.

Column: mmc2.xlsx-Sheet1-Gene_name
Genes (1124): CHPT1, IVNS1ABP, CISD1, NDFIP1, TBC1D23, ATP5MJ, STIM1, SIRT6, RIPOR1, SPCS1, PPP1R3D, NDUFS3, ATPAF1, MRPL40, MTCL2, EWSR1, TSLIG1, NFE2, NDUFS4, PDF, SEC11C, NSMCE3, VAMP2, ACADM, DHCR24, RBM48, LCMT1, TRAPPC5, MT-ATP8, TUBD1, IRF2BP1, ZCCHC9, TFRC, UBQLN2, PARD3, CTH, DSG2, NT5C2, CNN2, NOSTRIN, OXSM, HBG1, PRKAA1, UBA3, FEZ2, MYO6, NANS, SCLY, NECAP2, ODR4, UQCR10, SNX9, HPRT1, PRRC2A, ATG2B, SLC4A2, NRGN, LMO2, NDE1, IBTK, GDPD1, FIS1, OSTM1, BRD2, SARS2, SF1, MYO1C, PHKA1, ERCC4, KIDINS220, MT-ND3, CYB5R2, MYL1, HEATR3, NDUFB9, C6orf89, PPP3CA, LPIN1, NUP58, CNOT4, PUDP, PFKFB4, CS, PYGO2, ITGAV, ST3GAL2, RNF5, VPS26C, AMD1, DMAP1, ALG9, CFH, C1orf52, ATAD2B, MPDU1, RASSF7, SH3PXD2A, SCD, TIMP1, PYCARD, FBXO3, ARHGAP18, MFGE8, MED25, DCP1A, METTL1, PSAP, WDR24, ARFRP1, TMT1A, FECH, NFYB, ASL, EEIG2, RNF31, ELF2, ZC3H18, FAM162A, B3GNT2, DYNC1LI2, ACO2, TOP3A, UGCG, TCF3, CAPG, MGST3, FOXRED2, VMA22, KIF20A, MRPL58, TNIK, ZDHHC12, ARHGAP17, RABGGTA, NSDHL, TUBAL3, CDK6, ZNF318, VPS13A, PCGF5, RANBP10, NAGPA, TTC7B, FAM184B, HTATIP2, IER3IP1, BRAP, DGKQ, TRAPPC8, AHDC1, CD320, NDUFA13, NDUFAF2, APOE, SLC30A5, ISCU, FLOT2, FBXO46, SPTBN1, CAPN7, BST2, YEATS4, SUMO3, PLIN2, TM9SF3, AMBRA1, RGS10, SPTBN2, BLOC1S1, PTPMT1, RTN2, USP33, AK4, HSD17B8, BID, DPH2, LAMP1, PSRC1, TMX4, STARD7, SPTB, AMPD2, RNF138, LZTFL1, LYPLAL1, STARD4, TMEM38B, SAP18, MT-CO1, RHOT2, PTGS1, OGA, SRSF3, CNIH4, VPS4B, PSMF1, MCRS1, PLCXD1, MDP1, ARL8B, SNX27, RAB12, UAP1, ABHD12, MTA3, SDHB, NDUFS1, NDUFB4, ARFIP1, THOC5, FADS1, RASD1, EML2, GLG1, AGK, STARD10, SORBS1, ADD2, TMSB4X, CD47, CHD2, PIR, URGCP, MAGEA1, SAPCD2, ZFP91, MFSD1, PCCB, PINX1, EHD3, ZNF687, GOSR2, CDR2, GSTM2, B2M, PEX6, CELF2, USP54, GTF2A1, RING1, TEPSIN, CMC2, ARL6IP6, NDUFA8, TOR1AIP2, CTSH, MT-ND1, NAXE, EIF4G3, DHRS3, ABI1, TATDN3, COL14A1, FBXL20, S100A1, RIC8B, DCTN6, NAT14, ERF, HDDC3, ANTXR2, MARK3, ANKZF1, USP36, TMEM126A, ARFGEF1, NDUFS5, SEC22B, CHCHD1, MBOAT7, HMGA1, CFDP1, MAPRE2, TRAPPC4, RTN4IP1, FARSB, RAD51C, MTHFSD, LRRC40, NUCB1, PSME4, CD151, MYCBP, TMEM50A, SLC43A3, DSTYK, AKAP11, SLC2A1, SCYL3, BAZ2A, PDCD4, PGAP6, PIK3C3, KIAA1143, CYBRD1, NDUFB6, ADO, CARD11, NDOR1, ZCRB1, PRXL2A, LLPH, SNCG, FBXL15, NUCB2, XTBD1, PAGE5, KIAA2013, MIEN1, C5orf24, TBCC, ARHGAP1, ZNF467, COX4I1, IREB2, RAC3, AHCYL2, ZNF512, GRAMD1A, EIF2B4, TMED3, GEMIN2, STING1, TAF3, PRMT7, COA3, YY1AP1, AAK1, MPC1, TRMT13, ATIC, ZNF384, TIMM22, NAP1L4, RXRB, SURF2, ZNF592, SLC7A6OS, PHKB, SNX3, UBE2L3, MRPL50, TROAP, MARF1, MRGBP, CDC42, FAM32A, GFM2, CMC1, PER3, NIPBL, GDF15, MED16, MAPK3, VAMP8, ATF1, SPG21, ITFG2, LAMTOR2, SPATS2L, RTF2, TAF8, AMFR, HBE1, TRAPPC9, HAX1, MED17, UBE2H, EPB41, PRMT5, EPPK1, MICU2, GGCX, ETFA, RAB3IL1, CCND3, STAT6, GCLM, MTURN, DDX28, WDR83, RAB21, ADISSP, APOL2, ADAT2, NQO2, MSRB2, CGGBP1, ACTR10, RNF14, NDUFS2, HMGN4, DCP2, AKAP1, ELMOD2, RAB31, ZNF691, DHRS2, NSL1, ACSS2, NHP2, HTRA2, POLG, ADAMTSL4, CSRP1, SERINC1, INTS8, GLUD2, SPAST, SUPT7L, WIPI2, HEATR6, SHOC2, ZC3H7B, INTS15, HADHB, MALT1, UBE2R2, WARS1, CASP9, SCG3, GLMN, MRPL41, MTMR9, MPI, TGM2, ICAM1, MMADHC, NBEAL2, KCNK5, OIP5, ELOVL5, TBC1D4, AGPAT3, FTH1, KMT5A, TBL1Y, ERCC2, ABRACL, LTA4H, EIF4A2, CCNY, PIK3CD, SVBP, CLP1, CRADD, RPS6KB1, SERPINB1, ASNS, KLHL36, NTPCR, TMEM106B, NME6, UBXN8, C15orf40, SCML2, ABHD15, GAPDH, PCLAF, SFXN4, CARS1, PTP4A3, GAPVD1, CLIC2, SRFBP1, NUMBL, EMG1, IBA57, MFN2, HAGH, PREB, COPG1, DHFR, ZDHHC5, ARIH2, ACSM3, MCCC1, RAF1, ZFP36L2, RBM33, INTS14, VRK2, ECM1, UAP1L1, COMMD5, NARS1, SLC7A1, SSX1, FN3K, ABL2, C17orf75, VPS13D, NMI, KCTD3, PRDX5, NHSL3, MMAB, GSPT2, CALCOCO1, MIMS1, APPL1, WDR77, HLTF, PRC1, PLXNB2, PSMD10, PHGDH, MAN2A1, ROR2, BLTP3A, MAP1S, STRIP1, C19orf25, FBXO22, PARVB, MOCS3, ETFB, SQSTM1, FHL3, GLUL, ZFAND2B, GDI1, PHIP, ACTG1, RRP8, CORO7, FLYWCH2, NDUFA10, EIF4EBP1, ARPC1A, C2CD2L, GLB1, MED21, FBXO45, PYGL, RALGAPB, SERPINB9, SRSF2, FNDC3A, LIN28B, PDLIM4, TSC22D1, EPCAM, MRPL10, SDHAF3, CCNH, DCAF8, MT-CO2, RAB24, KLHDC3, DYNC2LI1, LRP10, UBXN4, RFESD, CTPS2, CPOX, MTFR1L, SPN, INTS6L, NIT1, STUB1, MND1, SNRNP27, AKR1A1, EPM2AIP1, ATF6, CBFA2T3, SLC35B2, TMEM11, ABHD3, COQ9, ANLN, OSTC, GAPDHS, N4BP1, EPB41L3, STK38L, MAGEA9, AMPD3, FADS3, BPGM, DDX59, DOK1, HPF1, ANAPC13, RER1, HBZ, ZNF888, MCUR1, ZYX, MOCS2, MFF, STRN3, CLASRP, POLR1G, ATG7, RPP38, SRCAP, KYAT1, PPAT, ARHGAP4, ELP3, TBL1X, NDUFA7, ACADS, HIGD2A, SLAIN2, STRBP, ALDOC, CORO2A, C5orf22, CMPK2, TMEM263, NCOA4, RAPGEF2, CEPT1, OPA3, DAB2, DMXL1, NADK, KIAA1191, GLMP, SHARPIN, CHEK1, ENGASE, PRCP, CHMP4C, TACC1, MTMR6, UBR1, PSME1, NDUFA5, CEP63, ISOC2, STON2, CBR4, GPHN, KRI1, UBXN7, UGDH, NDUFB8, KANK2, PIAS4, PDLIM1, CYB5R4, H1-10, ZCCHC8, LZTS2, METTL14, PLCL1, BOD1L1, AFF4, DBN1, TXNDC15, COX17, TAPT1, PLEC, RENBP, MAPK1IP1L, MT-ND4, EOGT, CCNL1, NIBAN1, TSPAN14, RUSF1, ADAM10, LAMP5, TRIM25, CRAT, RPAP1, WARS2, SDF4, MGAT2, UFL1, FUNDC1, NEFH, ACO1, ZNFX1, TNFRSF10A, CALML3, ABCB7, WDR62, LMBRD1, TOMM7, STOM, RNF24, XPR1, CYB5R1, JAK1, PTGFRN, FIRRM, KRTCAP2, SETMAR, SEC23A, SMIM1, EIF4ENIF1, WDR47, COX5B, CPEB4, PCTP, RNF34, ATXN3, TXNIP, CRYAB, JMJD8, RAD54L2, HOXB9, ARHGAP12, MT-CO3, BAG3, VAMP3, SPINDOC, ZNHIT3, BET1, MYH10, RNASEL, NPC2, MON1B, ATP11B, ETFDH, CLDND1, PRKCA, AGFG1, DIS3L2, CBL, SIRAL2, CHKA, FH, NIPSNAP1, RBM47, DYM, APOC1, MYH14, MRTFB, RPUSD3, GOSR1, MRPS18B, C12orf57, JPT1, ZNF609, TM9SF1, SNX33, KDM3A, GRN, SPAG5, FBLL1, GALNT7, RNF185, EI24, TRMT10A, TSC1, ASAP3, FAHD1, TSEN15, ARPP19, UBE2S, ACSL1, MACROD1, NCDN, GOT1, ERMAP, OPTN, NIPSNAP2, LRRC57, ATAD2, SYP, DNPEP, RAB4B, LNPEP, PTPN7, TFDP1, HELLS, CTSB, TRIM58, APOBEC3F, TMEM97, NFYA, LIMA1, KIFBP, ACAD10, NCKIPSD, KDM5B, FTL, RSBN1L, TES, CMBL, EIF2AK4, EHD2, ZZZ3, EME1, CPPED1, RECQL4, MAP7D1, TSPAN13, HBA1, WDR33, LAMTOR1, FMNL1, AMMECR1, PNPLA4, GNG12, WDR4, EHBP1L1, ORC6, ALKBH2, MIDEAS, TGFB1, HMGN2, DOK3, CUL7, SP1, COG3, CCDC126, ZNF579, DPY19L1, DOLPP1, PEAK1, SPTA1, SLC18B1, CTCFL, SNRNP70, RHOT1, CLPTM1L, PDE12, IGF2R, PPP1CB, ZNF184, KDM1B, TOP2A, NDUFS8, SND1, PCBP3, CALB1, PHKG2, CNST, ITGA5, COMMD8, CCNC, RPS19BP1, TPP1, GALNT2, SYPL1, DHDDS, DNAJB4, MAGEB2, TMEM41B, POP1, HELZ, VAMP7, FBXO30, LAGE3, SENP6, SAMD1, RCSD1, FOXK2, NFATC3, MRPS30, STN1, TP53BP1, PHC2, TMEM205, SELENBP1, TFR2, TANGO6, TPM1, HACL1, KATNAL2, NAT10, NAGK, MED19, CLCN7, AMDHD2, TNFRSF8, GHDC, SMIM20, IL2RG, TLK2, MDC1, AGPAT5, R3HDM4, MGA, ZNF385A, MGST2, BCL10, IFI35, DVL3, ST6GAL1, PDHX, GSK3B, UBN1, S100A13, PLK1, ECM2, CIAO2A, HUS1, NARS2, MAGEC1, RETREG2, TDP1, CDC42SE2, APMAP, AP5M1, EIF4EBP2, COQ5, SLC15A4, PKN2, DCAF6, PXN, GRK6, PLD3, MOB4, CXXC1, GEMIN7, HS2ST1, NDUFA9, MINK1, ATG101, UBE2E1, CAND2, CDC20, WDR37, MRPL22, CCDC91, VAT1, GXYLT1, UCKL1, GOLGA5, LYPLA2, ZYG11B, FER, JUND, SLC27A2, HCCS, DSC2, CRIP2, PRPSAP1, SNAPIN, TMEM135, NDUFA12, GIT1, MRPS10, ATP2B4, CDC123, SETDB1, DCAF16, TIMELESS, DLAT, SUPT3H, PPP1R14B, SLC6A6, FAM241B, NDUFB1, GUF1, ZNF428, AKR1C3, WASHC3, HBG2, TTC38, MICALL2, TIPIN, PRKAR2B, SPDL1, MED13, PPOX, PROS1, PYCR3, GOLIM4, DCK, BABAM2, COX20, PTER, SLC25A37, MAPRE3, ATG9A, SAMSN1, CRYZ, CAST, RPS6KA1, CC2D1B, BLVRB, CTSD, GCAT, MELK, FN1, PSPH, SKP2, ERCC1, NFKB2, RNF213, MICAL2, CTSL, THAP4, SH2B3, NDUFA2, GP1BB, TAX1BP1, RNASEH2C, CKMT1A, VTI1A, KIFAP3, GAB2, R3HCC1, HEMGN, GATD3, PAF1, RASA1, UTP23, ANXA4, INTS3, SMN1, NUDT12, LEMD2, SINHCAF, ARSA, RAC2, TAF12, GTF2H3, RMP64, SNAP23, MICAL1, ACY1, MGST1, CAMLG, COXFA4, RNF149, LANCL1, NDC1, C12orf43, AGTRAP, YTHDF1, SRPK2, TMEM192, STAM2, CENPK, COQ7, SPRYD7, MIER1, PKN3, PPP4R1, CENPF, MTF2, TMED9, ERGIC3, ZC3H8, SLC37A4, MOB2, PCCA, PQBP1, ITCH, MTHFS, AHNAK, TNIP1, DIAPH1, RBP5, WDCP, AGL, POLA2, TMEM242, LAMTOR5, THAP12, USF2, LAMTOR4, SLC20A1, TPT1, RALGPS2, RNF168, APOB, CPS1, GPATCH4, DUS2, MECP2, DARS2, NDUFV2, GALK1, MECR, LTV1, HIBCH, PCK2, DPYSL2, NUCKS1, KLHL12, SAGE1, MITF, KSR1, COQ8A, RB1CC1, DNAJB11, DAAM1, YBX3, TGS1, GMPPA, SH3GLB1, SMPD4, ACTBL2, PLXNA1, DNTTIP1, RPRD2, ACOT9, BPNT2, MAVS, RAMAC, PNMA1, BKGD, CYP51A1, ATP5PF, TIMM21, PGLS, MPV17L2, ZNF8, ZFPM2, TWNK, PNPLA2, KLHL18, LEO1, HMCES, NABP1, IKZF1, PIN4, NDRG1, POLR3B, PPP1R18, KIAA0513, TMX2, ZEB2
